Source: Rummagene, which extracts columns of genes from supplementary tables. Genes are given as human symbols even where the study used another organism, and not in the table's order.

Genes (6): C7, C3, C2, C6, C5, C4A
Column: bg6c00157_si_001.pdf-37-Atom_1; bg6c00157_si_001.pdf-38-Atom; bg6c00157_si_001.pdf-38-Atom_1; bg6c00157_si_001.pdf-40-Atom_3

Paper: PMC13692743
